Paper: PMC10576830
Source: Rummagene, which extracts columns of genes from supplementary tables. Genes are given as human symbols even where the study used another organism, and not in the table's order.

Column: 41420_2023_Article_1592.nxml--Human_gene_name; 41420_2023_Article_1592.nxml--Human_gene_stable_ID
Caption: AD and its inhibition was shown to provide beneficial effects in different AD models [**3**]  LogFC 171 common genesENSG00000168306ENSG00000123684ENSG00000014257ENSG00000160469ENSG00000137449ENSG00000172115ENSG00000165841ENSG00000102001ENSG00000160185ENSG00000185515ENSG00000138308ENSG00000112232ENSG00000137960ENSG00000164690ENSG00000168148ENSG00000105991ENSG00000197893ENSG00000128311ENSG00000171551ENSG00000185551ENSG00000023330ENSG00000076555ENSG00000107537
Genes (23): ACP3, HOXA1, CACNA1F, NR2F2, NRAP, SHH, KHDRBS2, ALAS1, CYCS, PHYH, UBASH3A, LPGAT1, TST, GIPC2, BRCC3, PLA2G12B, CYP2C19, ECEL1, ACACB, ACOX2, BRSK1, H3-4, CPEB2
